Gene lists read by software from the paper's tables and supplementary files (Rummagene). Names were converted to human gene symbols, whatever the organism studied; row order is not kept.

Genes (75): CDC5L, WDR3, RCC1, PSMB2, KIN, CDC20, TOP2A, MCM7, CDC123, TADA2A, PSMD3, RFC4, PLK1, CDK9, PSMA3, CDC23, GSPT1, DKC1, CDC6, PCNA, MCM6, CDC45, RBBP6, BYSL, CCT4, RYK, RARS1, POLR2B, SART3, INPP5D, RAD51, PSMC5, MCM3, CYCS, RAN, ERCC3, CDC16, PSMD7, PSMB4, EEF1A1, PSMB7, TRRAP, MASTL, PSMB3, RIOK1, CHEK1, PSMD4, PSMB1, NOP2, PSMC4, PSMA7, FARSA, PSMB5, SMG1, SMC4, TTC1, ENO1, XRCC6, PSMD13, AURKA, RPL34, PHB1, RAD51C, PTPA, GART, PPP2CA, USP5, PSMC2, RRM2, UTP20, RPL15, CCNA2, WEE1, ESPL1, PSMD2
Column: JCMM-24-6908-s002.xlsx-Sheet1-ATP2A2
Caption: Table S1  Click here for additional data file

Paper: PMC7299709
